Gene lists read by software from the paper's tables and supplementary files (Rummagene). Names were converted to human gene symbols, whatever the organism studied; row order is not kept.

Genes (67): PDE3A, CDK8, LNX1, DSE, GALNT10, PRKCB, PDE1A, RGS7, DTNB, RBFOX1, FMN2, COL25A1, CACNA1C, LILRB4, CNTNAP2, IFNLR1, RAD21, PCDH9, CSMD1, SECTM1, PLK3, USH2A, CHN2, EIF2B3, GARIN2, PTPRS, SEZ6, SCFD2, AP1S3, SPAG16, TMEM183A, TSPAN15, TMEM87A, SUSD5, EIF2S1, MYO3B, CAPSL, HDAC4, MYLK, NEGR1, PALS1, SMAD3, ZFPM2, UBASH3B, RARS1, GATAD2B, SLC6A3, PTCH2, PTPRK, CLSTN2, BSG, CELSR1, PCDH15, TMEM248, MAP4K4, NBAS, AKAP13, AGBL1, PTPRM, CAMTA1, CLCN6, PLPP3, BRD1, ST8SIA6, SPIDR, SEMA5A, SLC26A3
Column: NIHMS310404-supplement-1.xls-carboplatin-Gene
Caption: 322 SNPs associated with carboplatin IC50 and 334 SNPs with cisplatin IC50 (Figure 1, **Supplementary Table S1**)

Genes (74): SLC39A1, PDE3A, GPR149, IFNLR1, CELSR1, ITGAM, RNF144B, TBC1D22A, EIF2S1, USH2A, SMAD7, ERN2, P3H2, ZC3HAV1, SPINT1, SLC24A3, GATAD2B, LPP, DENND4B, ADGRA3, TOGARAM1, TNIK, MTUS2, TRMT2A, ANKS1B, MICAL3, MRPL47, CENPP, RHD, AGBL1, TMEM248, CHN2, DERA, IL7R, DTNB, GALNT13, PALS1, DMPK, ZNF407, KCNQ1, RBFOX1, PTPRK, SLC8A1, PRKG1, KCNIP1, RANBP1, CASZ1, WDR72, VIT, PCDH9, MCTP1, OSBPL5, CFAP43, CADM1, FAT4, ARHGAP35, SEZ6, PLD5, SCLT1, PELI2, NOL8, GARIN2, PRICKLE1, ITPR1, CDH4, METTL2A, CDH13, CLASP2, RERG, GRM7, PSORS1C1, ZNF652, MIS18BP1, ABCC6
Column: NIHMS310404-supplement-1.xls-cisplatin-Gene
Caption: 322 SNPs associated with carboplatin IC50 and 334 SNPs with cisplatin IC50 (Figure 1, **Supplementary Table S1**)

Genes (41): GSTP1, ABCG2, GSTM1, PMS2, ERCC4, SLC31A1, UBTF, ATF7, ABCC2, SMARCA1, ATF6, HSPA5, ATP7A, GSTT1, MT1A, ETS1, COMT, BCL2, ERCC6, ERCC3, FOS, MT2A, NQO1, MSH2, ERCC1, MPO, TPMT, ATP7B, POLB, XBP1, MLH1, HMGB1, REV3L, SRY, XPA, SLCO6A1, POLH, SOD1, ERCC2, POLM, LEF1
Column: NIHMS310404-supplement-2.xls-Platinum_implicated_genes-Gene
Caption: We compiled a list of 41 genes previously implicated in platinating agent response (**Supplementary Table S2**)

Genes (5): GSTM1, XBP1, ERCC2, FOS, BCL2
Column: NIHMS310404-supplement-2.xls-Evidence_of_replication_in_meta-GENE
Caption: We compiled a list of 41 genes previously implicated in platinating agent response (**Supplementary Table S2**)

Paper: PMC3370147
